Source: Rummagene, which extracts columns of genes from supplementary tables. Genes are given as human symbols even where the study used another organism, and not in the table's order.

Genes (5): JAG1 RRAS2 SMAD3 TRIB1 TRIP6
Column: 12929_2018_Article_477.nxml--Gene_Symbol

Paper: PMC6198351
